Source: Rummagene, which extracts columns of genes from supplementary tables. Genes are given as human symbols even where the study used another organism, and not in the table's order.

Genes (27): CCDC39, CCNO, CFAP53, DNAAF11, DNAAF19, DNAAF5, DNAAF6, DNAH11, DNAH5, DNAH8, DNAI1, DNAI2, DNAL1, DRC1, DRC2, MCIDAS, ODAD1, ODAD2, ODAD3, OFD1, RSPH1, RSPH3, RSPH4A, RSPH9, SPAG1, STK36, ZMYND10
Column: pone.0191605.s014.xlsx-39_PCD_Genes-Gene
Caption: SupplementalSpreadsheet_PCDMutations.This is a list of all the PCD mutations identified in the sequenced TGA patients.(XLSX)  Click here for additional data file

Genes (28): CCDC39, CCDC40, CCNO, CFAP298, CFAP52, CFAP53, DNAAF19, DNAAF2, DNAAF3, DNAAF4, DNAAF5, DNAH11, DNAH5, DNAH8, DNAI1, DNAI2, DRC1, DRC2, DRC4, MCIDAS, ODAD1, ODAD2, RPGR, RSPH1, RSPH9, SPAG1, STK36, ZMYND10
Column: pone.0191605.s014.xlsx-PCDMutationsTGAPatients-SYMBOL
Caption: SupplementalSpreadsheet_PCDMutations.This is a list of all the PCD mutations identified in the sequenced TGA patients.(XLSX)  Click here for additional data file

Paper: PMC5812576
